Gene lists read by software from the paper's tables and supplementary files (Rummagene). Names were converted to human gene symbols, whatever the organism studied; row order is not kept.

Genes (7): CLOCK DMTF1 FBXW11 LAMC2 MAPK14 SMC1A TPPP3
Column: pone.0001719.s004.doc-0-Unnamed_3
Caption: miRNA:MRE duplexes by RNAcofold and screened by FindTar version 1.0 and FindTar version 2.0 (**Table S4**)  (0.14 MB DOC)  Click here for additional data file

Genes (10): AGTR1 BCL2 DMTF1 HOXA1 KIT MAPK14 MAPK7 SMC1A TMSB4X TPPP3
Column: pone.0001719.s002.doc-0-Gene
Caption: MREs on one gene into account, and a total of 20 miRNAs were selected (**Table S2**)  (0.09 MB DOC)  Click here for additional data file

Paper: PMC2248708
